Source: Rummagene, which extracts columns of genes from supplementary tables. Genes are given as human symbols even where the study used another organism, and not in the table's order.

Genes (8): HDAC3, KDM5B, PHF2, SIRT1, SIRT2, SIRT6, SIRT7, USP48
Column: mmc1.docx-0-Modification_eraser
Caption: Multimedia component 1

Paper: PMC10310986
